Paper: PMC4227147
Source: Rummagene, which extracts columns of genes from supplementary tables. Genes are given as human symbols even where the study used another organism, and not in the table's order.

Column: cdd2014109x6.doc-0-Factor_Name
Caption: Click here for additional data file
Genes (12): SRF, NFE2, POU3F2, POU2F1, CREB1, TFAP4, SETD2, FOXD3, XBP1, HOXA4, CUX1, MEF2A
